Paper: PMC5961917
Source: Rummagene, which extracts columns of genes from supplementary tables. Genes are given as human symbols even where the study used another organism, and not in the table's order.

Column: mic-05-233.nxml--Gene_name
Caption: Mutations identified from snf1∆ bypass suppressor CLS screen.a Amino acid substitutions.b Recessive (R) or semi-dominant (SD) growth phenotype on YEP+glycerol/ethanol plates.c Mutation in the promoter.d Frameshift mutation at A352 that creates a stop codon at codon 357CYC8ORC6TRS130YCG1PUS1RIF1NUP53MMS4MIG1TRK1BAR1CKS1AIM24
Genes (7): NUP35, ORC6, RIF1, NCAPG, CKS1B, PUS1, TRAPPC10
